Source: Rummagene, which extracts columns of genes from supplementary tables. Genes are given as human symbols even where the study used another organism, and not in the table's order.

Genes (6): UGT1A1, CYP2D6, G6PD, VKORC1, CYP2C19, CYP2C9
Column: NIHMS1790442-supplement-Supplemental_Table_2.xlsx-Sup_table_2_PGx_CPT-Gene
Caption: tests was considered exposure. A full list of CPT codes can be found in **Supplemental Table 2**

Paper: PMC9156546
